Source: Rummagene, which extracts columns of genes from supplementary tables. Genes are given as human symbols even where the study used another organism, and not in the table's order.

Genes (9): CDKN2A, CDKN2B, CHCHD2, EGFR, MRPS17, NIPSNAP2, PSPH, SEPTIN14, ZNF713
Column: jcp-30-1-47.nxml-Table_1-Gene

Paper: PMC11973458
